Paper: PMC9503053
Source: Rummagene, which extracts columns of genes from supplementary tables. Genes are given as human symbols even where the study used another organism, and not in the table's order.

Column: materials-15-06453.nxml--Case; materials-15-06453.nxml--Cod
Caption: for all three types of forces are presented in Table 6, Table 7 and **Table 8**  The results and the statistical processing for the Fy forcesF1F2F3F4F5F6F7F8F9F10F11F12F13F14F15F16F17F18
Genes (11): F8, ATP5PF, F11, F10, MAMLD1, F3, F2, F9, F12, F5, F7
